Paper: PMC12465833
Gene lists read by software from the paper's tables and supplementary files (Rummagene). Names were converted to human gene symbols, whatever the organism studied; row order is not kept.

Column: 12882_2025_Article_4457.nxml-Table_2-Gene_Name; 12882_2025_4457_MOESM2_ESM.xlsx-sheet1-PG_Genes
Genes (10): ART3, CA1, CA3, OGN, ORM1, ORM2, RNF213, SCGB1A1, SNX3, TK2
